Source: Rummagene, which extracts columns of genes from supplementary tables. Genes are given as human symbols even where the study used another organism, and not in the table's order.

Genes (5): BMP2, FAM20C, PAX9, RHOA, SSUH2
Column: 41368_2025_Article_406.nxml-Table_3-Gene

Paper: PMC12796365
